Source: Rummagene, which extracts columns of genes from supplementary tables. Genes are given as human symbols even where the study used another organism, and not in the table's order.

Genes (502): LAMC2 IRF2BPL CCHCR1 ZDHHC9 RAI14 SPAG4 ITM2B SLC25A1 CHST15 MICB DDAH1 ARPC1A NR6A1 RNF130 CCN1 POLR1C FN3KRP COL7A1 CEP57 F2R AIG1 PPM1E FAM222B FZD1 TCAF1 ATG13 TPM1 DAGLB FBXO45 REST GOLGA7B ZNF107 ZBTB47 FNIP2 ZNF185 C2orf69 YRDC SEC23A LIPH PPP1R15B ANKRD1 MGAT4A CGN PDGFRB CCNA1 WT1 DNAH11 TNFSF10 PVR GJB3 PAWR SLC36A1 MAGEF1 SURF4 FBXW7 H2BC13 LPGAT1 TNFRSF10A TAF5 TMEM65 TNRC6A ST6GALNAC4 ACBD3 SEL1L SKP2 NFATC2 H2BC7 B4GAT1 RAB23 H2BC15 ANKRD13C PRKCE SNTB2 ANGPTL4 NLRP3 BCL2L1 YWHAB ZFP90 SPOPL BNIP3 MDGA1 LGALS1 CANX TMEM200B DHTKD1 FAABTP GDAP1 PRNP TRIM47 GTF2E1 MPZL3 BIRC2 TBCC FBP1 HSP90AB1 DAAM1 HNRNPH2 STX3 KRCC1 SLC4A7 BSN CAV1 GSTP1 POP1 PNMA2 NEK7 SFT2D2 B3GNT3 MARS2 POFUT1 LSM14A RARRES2 LDHA CDC50A NONO PARD6B ZNHIT6 ENO2 FAM234B CDON HSDL2 FAM20C SH3PXD2A C21orf58 COL18A1 PIGV COL6A1 SLC26A2 SLC1A4 GNG11 TSPAN9 TNFAIP1 PIKFYVE TIMCC LRRC8A ROR1 GPR68 RSL1D1 LRRC61 E2F7 LACTB P4HA1 PLAAT4 HIF1A FLOT1 ZFYVE28 RFX5 COL6A3 SERPINE1 RASAL2 AGPAT5 ABHD5 DCAF12 KLHL5 MAK16 H2AC21 PHACTR2 DCP2 DDX21 NECAP1 PPME1 SNRNP27 ITPA B3GALNT1 ADAM19 BMP4 CAVIN2 TMEM144 CX3CL1 F3 BUD23 LMBR1L SEMA7A DNAJB12 SAMD4A PJA2 AVL9 TMTC3 TMT1A UBE2Q2 TENT5C RBM24 NEURL1B MARCHF4 MEST TADA2B PSIP1 WWC3 DLC1 RFTN1 SLC8B1 BAK1 ZNF268 PUDP ATXN1 EIF5A2 TMTC4 MRC2 NUCB2 CAPG NUDT3 INSYN2B POLR3G PDHX LIMA1 TMX4 R3HDM2 WARS1 MAPK6 ADRB2 SS18 PJA1 OTULIN IFT172 MORF4L2 ASAP3 REPIN1 EEIG2 TCEA3 PNP ZMYM3 FPR1 TAOK1 PPFIA4 ALDH16A1 ITPR2 CST1 SLC9D1 MAPK11 RHOB PFKFB2 NFIA IL10RB CILK1 FZD7 ETS1 DUSP22 CPEB3 VEZF1 ABRAXAS1 KLHL8 ATP11C CAVIN3 ATAD2 H2AC13 IGF2BP2 LBHD1 NQO1 STX12 RAB39A CEP15 CDK5R1 SUCO TET3 GPR157 SEPTIN11 TWF1 H4C8 CHIC2 LAMA1 SH2D5 PRKAA1 GPX8 UBAC2 ST14 RABL3 BLOC1S6 NUDT15 ZCCHC2 ATP13A3 P3H2 CCNDBP1 ATL1 SYP MAPK8IP2 ICOSLG MICA TGFB2 SFXN3 CAPN15 TCF12 CPA4 ASNSD1 VMA22 WDR17 GMFB COL1A1 CASP7 CALHM2 CTSW CHSY1 MAT2B RAD23B SCAMP1 ETV1 DDIT4 STMN3 STK4 PHF14 PM20D2 H2BC6 UBA2 ORAI3 KDM3A CNIH4 ABL2 SCN5A G3BP2 ANLN TUBB6 UCN2 TBC1D9 NAB1 H2AC11 SERBP1 BARD1 UGP2 SDC1 HSPB8 PDK1 CLCN5 ARL3 GBP4 COL6A2 EHHADH BTN3A1 ALDOA C5 YOD1 PRKAG2 WWC1 MARCKSL1 PPP2CB GHITM EPG5 NNT ANKRD13B XPOT MCM3 DPYSL2 PFKFB4 TWSG1 MED7 FAM171B TNFAIP2 GNPDA1 ATP9A GLUL DCBLD1 CPNE2 PPM1F USP22 F11R NSMAF VAPB DISP2 DNMT3B PLAGL2 C2CD2 FNDC3A IDH2 CRY2 GFPT2 LRRFIP1 ZSCAN18 DRAM2 CDK6 GDPD5 GAPDH ATP8B1 GGCT GYG2 EOGT PKP2 DUSP2 P2RX5 ISG20L2 MGLL CEP164 RPL39L CCNG2 CEP19 ATP6V1B2 ATP6V1G1 HMGA2 TMEM198 STT3A ZNF267 ZNF367 EIF1B F2RL3 SMAD2 ARNT2 MTMR2 BHLHE40 PURB LRIG1 IPO11 EMP2 DYNLL2 H2BC10 MAPK8 ARID3A YME1L1 VPS36 PRTG HADH SGCE ATP6V0A1 SLCO4A1 CTNNB1 MTMR9 H2BC4 REV3L LRPAP1 TMEM263 GPCPD1 ICAM1 YWHAZ TULP3 EPAS1 SACS ADIRF TFPI2 FAT3 NHLRC3 CDC25A EFCAB14 ECE2 IL24 LONP1 S100A4 FLVCR2 RAPGEF2 PEA15 ITGA5 PDE4DIP RNF213 SCG2 STEAP3 KCNN4 COL4A1 ARHGEF40 DNMT1 CDKN1B CD82 KATNA1 CCN2 CUL5 YKT6 ELL2 IL6R SGK1 MFSD6 RBMX2 OLFML2A PPIF C5orf15 WNT9A VPS33A DDAH2 ANKRD46 HIP1 FAM91A1 MAPK9 BTBD10 RHOD SSR3 GAN COX7A2L ZDHHC20 YEATS2 USP53 BDNF IFT70A B3GNT5 ENTPD7 RASSF4 LOC102723996 MORC4 H2BC8 SGMS2 LBH ANKRD28 RASA2 CFAP251 MNMIP1 CORO1C NDRG1 S100A2 ANTXR1 ATP9B CSNK1G1 PRR14L TRIM16 RCSD1 BRWD3 PPP2R1B C6orf120 TGFBR2 MMP24 AXL
Column: CAS-113-3751-s002.docx-0-Gene_symbol
Caption: we performed Reactome enrichment analysis with the genes significantly differentially regulated by siICAM1 (Table **S4**)  Table S4  Click here for additional data file

Genes (55): PAK3 MMP7 TGFBR1 CASP6 BCL2L1 ITGAM ITGA2 MMP2 MCL1 CDKN1A S100A4 OCEL1 NOTCH1 FN1 CTNNB1 CCNP BMP7 OCLN FLRT1 BAG6 ZEB2 CDH1 ITGB6 CCND1 PTK2 VCAM1 ILK DSP TWIST1 SMAD1 WNT3 TGFBR3 CDH2 COL17A1 ITGAV TGFBR2 FNDC3B TGFB1 SMAD3 CDK4 ITGAL GAPDH CLDN3 FOXO3 ZEB1 ITGB2 SMAD5 VIM ICAM1 SMAD4 SMAD2 COL6A1 SPOCK2 BAD CLDN5
Column: CAS-113-3751-s004.docx-0-ID
Caption: Transwell Millipore chambers were purchased from Corning. Antibody information is provided in Table S1, **S2**  Table S2  Click here for additional data file

Genes (299): PML SAMD14 MAST2 CXCL8 ADAM8 IKZF5 ATXN7L3B GRINA PSMD3 CXCL2 SOCS1 CD28 CD1E LMAN1 UTP14A MR1 TGM2 NUCKS1 LRTM1 CYP3A4 C3 NFKB2 MTHFR SPPL2B HUWE1 SLC7A8 EFCAB11 CRLF2 HDAC5 CRAT CROCC PSAP CLEC4A EBP SGSM2 ASCL1 FGD6 VAT1 SLC28A3 TIMP3 TGFBR1 SECISBP2L IL11 ANK1 TBC1D17 MTMR1 EPHB3 GRN MFNG RRP12 GPC1 RB1 APOL1 ELOVL2 RIF1 DLX5 ANGPTL3 PIK3CG WASL BTBD2 DDA1 SHC1 ARNT DHRS2 EGFR TRAF1 IL32 CXCL1 XPNPEP1 NOVA2 TYMP DCT COL6A2 TNFAIP2 GFOD2 SH3GLB2 BBLN NRP2 OR10H1 GADD45G B3GALT5 PI4K2A WIZ MCL1 APC PTGES PLAT BMP7 KPNA5 RAB40B FLOT1 KRT13 EZR ST6GALNAC4 MICAL2 NFATC2IP ASTN1 TFEC CTSD DNASE2 SLC45A2 PRKACA LAMP1 CTDSPL SLC35A2 FSCN1 MAPKAPK2 LCOR CLEC2D SGPP1 HLA-DPA1 PHC3 CYTH3 TNFSF10 ALOX15B HLA-DRA TAPBP GPR183 ICAM1 HLA-DPB1 LRIG1 IKBKE RASAL2 INPP4A SLC17A9 TLE1 PDE4DIP CDC14B PTBP3 PALMD THRA STAT6 ATP6V1A MAPK14 RPS11 TGFBR2 CYP39A1 TMEM209 TM2D1 E2F1 GSPT1 NUCB1 VASH1 HLA-DOA PKN1 SLC7A1 AKR1C1 DCAF15 GFI1B ANXA9 CDV3 IL6ST PEX6 RPL38 MTCL2 GALNT2 RAD51C ASB4 OGG1 RRAD OVGP1 RPL27A ASIC2 HIBCH EHF AP4E1 PAK6 SLIT1 CLDN7 IL6 FSCN2 CALD1 TSC2 ANKLE2 ATOH1 PPFIBP1 RNASE3 FAM13B HLA-DMA MAPRE3 SLC6A8 MIS18BP1 GPRC5B AP3D1 FKBP8 EFNA4 GALNT12 CYP2C8 COL4A1 RPL37A KLHL36 SHANK1 EIF4EBP2 SLC6A6 RNF39 ANKRD53 CFD VRTN RANGAP1 GRM3 PRKCD RXRB OSMR TXNRD2 KCNJ15 SORT1 SMURF1 UPF1 PGAP1 NUDT13 NRXN2 LMTK1 KLHL22 UBE4B PLTP KIF1C RHBDD3 MRTFA MYH8 PHLDA1 MAST3 PLPPR2 PTPRF SAMSN1 KCNJ3 IFI6 RIOK3 VARS1 CD74 SERPINE1 COX5B BCL2L1 SACK1E FLNA CSF2 ABR EPAS1 NR2C1 RPLP2 ASPH LPIN1 TOR1AIP1 HLA-DMB RAB35 MARCKS CSF1 ZFP36L2 INSIG1 RAC2 HOMER3 KRT32 CLEC10A FOXRED2 VEGFA MBD1 PDLIM7 TTC12 RANBP10 COL6A1 PLEKHO1 SRC TNFAIP3 HLA-DRB4 PARD6B CHI3L1 RASA3 GPR176 VGLL1 MELTF GRK2 ARHGEF11 ABHD2 KYNU CDH8 DTX3 GTF2A1 GRM1 RALGDS ECE1 ERBB4 DUSP7 ADAM15 TMEM161A KDM5B MED1 BMAL2 MAP2K2 TMEM259 PBX1 MCOLN1 MFN2 SERPINB13 RASGRP2 DEPP1 IGSF9B DND1 B3GAT3 KLF6 GGA2
Column: CAS-113-3751-s001.docx-0-Gene_symbol
Caption: analysis, 312 DEGs associated with high bone metastatic activity were found (Figure 1C,D, Table **S3**)  Table S3  Click here for additional data file

Paper: PMC9633300
